Paper: PMC4338625
Source: Rummagene, which extracts columns of genes from supplementary tables. Genes are given as human symbols even where the study used another organism, and not in the table's order.

Column: 12964_2015_Article_89.nxml--Unnamed_0
Caption: preceding proline. To identify motifs corresponding to phosphorylation by all three MAPKs, in Table **4**  Presence of MAPK interaction motifs in the ETS familyELK1ETV3ELK4ETV5ERFETV7FEVELF2SPIBETV6ETV4ETS1ETS2ETV1ELK3ELF4SPDEFERGSPI1GABPAELF3FLI1ELF1ELF5EHFETV2SPIC
Genes (27): ELF3, ETV5, ETV1, ELK1, ELF4, ELF5, ETV4, FEV, ELF2, ELK4, ELK3, ERG, SPI1, EHF, ETV3, ERF, ETV2, SPDEF, SPIB, ETS1, GABPA, ETV7, ETS2, ELF1, FLI1, SPIC, ETV6
